Paper: PMC12271405
Source: Rummagene, which extracts columns of genes from supplementary tables. Genes are given as human symbols even where the study used another organism, and not in the table's order.

Column: 41467_2025_61034_MOESM3_ESM.pdf-0-FOXP3
Genes (6): CD14, CD4, CD68, MPO, NOS2, VEGFA
